Source: Rummagene, which extracts columns of genes from supplementary tables. Genes are given as human symbols even where the study used another organism, and not in the table's order.

Genes (27): SLC5A5, SLC26A3, KCNH3, KCNN1, SLC6A13, ABCC9, CACNA1G, SLC22A1, HSPB8, SLC17A8, KCNB1, SLC34A2, HSPA1A, HSPD1, CACNA1E, SLC13A3, ABCC2, KLHL6, KLHL25, ABCA13, HSPA4L, KLHL3, HSPB1, HSPA6, KCNJ15, SLC6A4, SLC16A1
Column: ijms-26-03662.nxml-Table_1-Symbol

Paper: PMC12027753
